Gene lists read by software from the paper's tables and supplementary files (Rummagene). Names were converted to human gene symbols, whatever the organism studied; row order is not kept.

Genes (121): ABCD1, ABTB2, ACTR3B, ADAMTSL4, ADGRL3, ADM2, AKAP19, AKT3, ARHGAP10, ASB10, AXL, BAX, BET1, BICC1, BICDL2, CA14, CALD1, CCN1, CCN5, CDA, CERS6, CFLAR, CHAC1, CKB, CLDN7, CMTM3, CMTM6, CNN1, COBL, CSDC2, CYP2S1, DDAH1, DDIT3, DNMT3B, DPPA4, DPYSL2, EDN1, EPCAM, EPS8L2, FADS3, FAS, FGF2, FGFR3, FLNC, FLRT3, FOLR3, FOXG1, FOXQ1, FTHL17, GALNT14, GAREM1, HHAT, IFI27L2, IGSF9, ISG15, KIAA1217, KIFC3, KRT80, LAD1, LOXL4, LRP12, LRRN2, MAP1B, MAP7D1, MARCHF4, MARCKSL1, MDFIC, MICB, MYLK, MYOF, NACC2, NCCRP1, NDRG4, NECTIN4, NID2, NPNT, NUAK1, NUAK2, OPTN, POLR3C, PPP1R18, PROCR, PROM2, PRXL2A, PTPRM, PYCR1, RAB25, RAB31, RAC2, RHOC, RIPOR1, RIPOR3, RUSC2, SELENOW, SETD6, SLC1A5, SLC43A1, SMIM22, SP110, SPARC, SPR, SPRY1, STAT4, STC2, TAP2, TCF7L1, TDRD12, TEAD4, TEP1, TMEM158, TMEM35B, TMEM45A, TMEM54, TRIB3, TRIL, TRIM8, ULBP1, UPP1, VAV3, WNT5B, ZC3H12C
Column: 13046_2023_2809_MOESM1_ESM.xlsx-DEG_List_FC2-Unnamed_2; 13046_2023_2809_MOESM1_ESM.xlsx-GSEA_results_FC2-Unnamed_1
Caption: We analyzed the differential expression of genes between these two groups (Supplementary Table **1**)  Additional file 1: Supplementary Table 1. List of the differentially expressed genes and results of the enriched gene set analysis associated with Figure 5

Paper: PMC10559504
